Source: Rummagene, which extracts columns of genes from supplementary tables. Genes are given as human symbols even where the study used another organism, and not in the table's order.

Genes (10): CHSY1, GBE1, GPD1, MOGAT1, OSBP, PC, PIK3R3, PNPLA3, SCD, SLC27A2
Column: JSP2-7-e1357.nxml-TABLE_2-Gene_symbols

Genes (1380): AAAS, AACS, AADAT, AANAT, AASS, ABCA1, ABCB11, ABCB4, ABCC1, ABCC3, ABCC5, ABCD1, ABHD3, ABHD4, ABHD5, ACAA1, ACAA2, ACACA, ACACB, ACAD10, ACAD11, ACAD8, ACADL, ACADM, ACADS, ACADSB, ACADVL, ACAN, ACAT1, ACAT2, ACBD4, ACBD5, ACBD6, ACBD7, ACER1, ACER2, ACER3, ACHE, ACLY, ACMSD, ACOT1, ACOT11, ACOT12, ACOT13, ACOT2, ACOT4, ACOT6, ACOT7, ACOT8, ACOT9, ACOX1, ACOX2, ACOX3, ACOXL, ACP6, ACSBG1, ACSBG2, ACSF2, ACSF3, ACSL1, ACSL3, ACSL4, ACSL5, ACSL6, ACSM3, ACSM6, ACSS3, ADI1, ADO, ADPGK, AFMID, AGK, AGL, AGMAT, AGMO, AGPAT1, AGPAT2, AGPAT3, AGPAT4, AGPAT5, AGPS, AGRN, AGT, AGXT, AGXT2, AHCY, AHR, AHRR, AIMP1, AIMP2, AKR1A1, AKR1B1, AKR1B15, AKR1C1, AKR1C2, AKR1C3, AKR1C4, AKR1D1, ALAS1, ALB, ALDH18A1, ALDH1A1, ALDH3A2, ALDH3B1, ALDH3B2, ALDH4A1, ALDH6A1, ALDH7A1, ALDH9A1, ALDOA, ALDOB, ALDOC, ALOX12, ALOX12B, ALOX15, ALOX15B, ALOX5, ALOX5AP, ALOXE3, ALPI, AMACR, AMD1, AMDHD1, AMT, ANGPTL4, ANKRD1, APIP, APOA1, APOA2, APOA5, ARF1, ARF3, ARG1, ARG2, ARNT, ARNT2, ARSA, ARSB, ARSD, ARSF, ARSG, ARSH, ARSI, ARSJ, ARSK, ARSL, ARV1, ASAH1, ASAH2, ASL, ASMT, ASNS, ASPA, ASPG, ASPNAT, ASRGL1, ASS1, AUH, AWAT1, AWAT2, AZIN1, AZIN2, B3GALNT1, B3GALT1, B3GALT2, B3GALT4, B3GALT5, B3GALT6, B3GAT1, B3GAT2, B3GAT3, B3GNT2, B3GNT3, B3GNT4, B3GNT7, B4GALNT1, B4GALNT2, B4GALT1, B4GALT2, B4GALT3, B4GALT4, B4GALT5, B4GALT6, B4GALT7, B4GAT1, BAAT, BBOX1, BCAN, BCAT1, BCAT2, BCHE, BCKDHA, BCKDHB, BCKDK, BDH1, BDH2, BGN, BHMT, BHMT2, BMAL1, BMX, BPGM, CALM1, CARM1, CARNMT1, CARNS1, CAV1, CBR1, CBR4, CBS, CCNC, CD36, CD44, CDIPT, CDK19, CDK8, CDO1, CDS1, CDS2, CEMIP, CEPT1, CERK, CERS1, CERS2, CERS3, CERS4, CERS5, CERS6, CERT1, CGA, CH25H, CHAT, CHD9, CHDH, CHKA, CHKB, CHP1, CHPF, CHPF2, CHPT1, CHST1, CHST11, CHST12, CHST13, CHST14, CHST15, CHST2, CHST3, CHST5, CHST6, CHST7, CHST9, CHSY1, CHSY3, CIDEA, CIDEC, CKB, CKM, CKMT1A, CKMT1B, CKMT2, CLOCK, CPNE1, CPNE3, CPNE6, CPNE7, CPS1, CPT1A, CPT1B, CPT2, CPTP, CRAT, CREBBP, CRLS1, CROT, CRYL1, CRYM, CSAD, CSGALNACT1, CSGALNACT2, CSNK1G2, CSNK2A1, CSNK2A2, CSNK2B, CSPG4, CSPG5, CTH, CTSA, CUBN, CYP11A1, CYP11B1, CYP11B2, CYP17A1, CYP19A1, CYP1A1, CYP1A2, CYP1B1, CYP21A2, CYP24A1, CYP27A1, CYP27B1, CYP2C19, CYP2C8, CYP2C9, CYP2D6, CYP2E1, CYP2J2, CYP2R1, CYP2U1, CYP39A1, CYP3A4, CYP46A1, CYP4A11, CYP4A22, CYP4B1, CYP4F11, CYP4F2, CYP4F22, CYP4F3, CYP4F8, CYP51A1, CYP7A1, CYP7B1, CYP8B1, DAO, DARS1, DBH, DBI, DBT, DCN, DCT, DCXR, DDC, DDHD1, DDHD2, DDO, DECR1, DECR2, DEGS1, DEGS2, DERA, DGAT1, DGAT2, DGAT2L6, DHCR24, DHCR7, DHRS7B, DHTKD1, DIO1, DIO2, DIO3, DLAT, DLD, DLST, DMGDH, DPEP1, DPEP2, DPEP3, DSE, DSEL, DUOX1, DUOX2, EBP, ECHS1, ECI1, ECI2, EEF1E1, EEFSEC, EHHADH, ELOVL1, ELOVL2, ELOVL3, ELOVL4, ELOVL5, ELOVL6, ELOVL7, ENO1, ENO2, ENO3, ENOPH1, ENPP6, ENPP7, EP300, EPHX2, EPM2A, EPRS1, ESRRA, ESYT1, ESYT2, ESYT3, ETHE1, ETNK1, ETNK2, ETNPPL, EXT1, EXT2, FA2H, FAAH, FAAH2, FABP1, FABP12, FABP2, FABP3, FABP4, FABP5, FABP6, FABP7, FABP9, FADS1, FADS2, FAH, FAM120B, FAR1, FAR2, FASN, FAU, FBP1, FBP2, FDFT1, FDPS, FDX1, FDX2, FDXR, FHL2, FIG4, FITM1, FITM2, FMOD, FOLH1, FTCD, FUT1, FUT2, FUT3, FUT4, FUT5, FUT6, FUT7, FUT9, G0S2, G6PC1, G6PC2, G6PC3, G6PD, GAA, GADL1, GALC, GALE, GALK1, GALNS, GALT, GAMT, GAPDH, GAPDHS, GATM, GBA1, GBA2, GBE1, GC, GCAT, GCDH, GCK, GCKR, GCSH, GDE1, GDPD1, GDPD3, GDPD5, GGPS1, GGT1, GGT5, GK, GK2, GK3, GLA, GLB1, GLB1L, GLCE, GLDC, GLIPR1, GLS, GLS2, GLTP, GLUD1, GLUD2, GLUL, GLYCTK, GM2A, GNMT, GNPAT, GNPDA1, GNPDA2, GNS, GOT1, GOT2, GPAM, GPAT2, GPAT3, GPAT4, GPC1, GPC2, GPC3, GPC4, GPC5, GPC6, GPCPD1, GPD1, GPD1L, GPD2, GPI, GPS2, GPT, GPT2, GPX1, GPX2, GPX4, GRHL1, GRHPR, GSR, GSTM4, GSTZ1, GUSB, GYG1, GYG2, GYS1, GYS2, HAAO, HACD1, HACD2, HACD3, HACD4, HACL1, HADH, HADHA, HADHB, HAL, HAO1, HAO2, HAS1, HAS2, HAS3, HDAC3, HDC, HELZ2, HEXA, HEXB, HGD, HGSNAT, HIBADH, HIBCH, HILPDA, HK1, HK2, HK3, HMGCL, HMGCLL1, HMGCR, HMGCS1, HMGCS2, HMMR, HNMT, HOGA1, HPD, HPGD, HPGDS, HPSE, HPSE2, HS2ST1, HS3ST1, HS3ST2, HS3ST3A1, HS3ST3B1, HS3ST4, HS3ST5, HS3ST6, HS6ST1, HS6ST2, HS6ST3, HSD11B1, HSD11B2, HSD17B1, HSD17B10, HSD17B11, HSD17B12, HSD17B13, HSD17B14, HSD17B2, HSD17B3, HSD17B4, HSD17B7, HSD17B8, HSD3B1, HSD3B2, HSD3B7, HSPG2, HTD2, HYAL1, HYAL2, HYAL3, HYKK, IARS1, IDI1, IDI2, IDO1, IDO2, IDS, IDUA, IL4I1, INMT, INPP4A, INPP4B, INPP5D, INPP5E, INPP5F, INPP5J, INPP5K, INPPL1, INSIG1, INSIG2, IVD, IYD, KARS1, KDSR, KERA, KHK, KMO, KPNB1, KYAT1, KYAT3, KYNU, LALBA, LARS1, LBR, LCLAT1, LGMN, LHB, LIAS, LIPE, LIPH, LIPI, LIPT1, LIPT2, LPCAT1, LPCAT2, LPCAT3, LPCAT4, LPGAT1, LPIN1, LPIN2, LPIN3, LRP2, LSS, LTA4H, LTC4S, LUM, LYVE1, MAN2B1, MAN2B2, MAN2C1, MANBA, MAPKAPK2, MARS1, MAT1A, MBOAT1, MBOAT2, MBOAT7, MBTPS1, MBTPS2, MCAT, MCCC1, MCCC2, MCEE, MDH1, MDH2, ME1, MECR, MED1, MED10, MED11, MED12, MED13, MED13L, MED14, MED15, MED16, MED17, MED18, MED19, MED20, MED21, MED22, MED23, MED24, MED25, MED26, MED27, MED28, MED29, MED30, MED31, MED4, MED6, MED7, MED8, MED9, MFSD2A, MGLL, MID1IP1, MIGA1, MIGA2, MLYCD, MMAA, MMUT, MOGAT1, MOGAT2, MOGAT3, MORC2, MPST, MRI1, MSMO1, MTAP, MTF1, MTM1, MTMR1, MTMR10, MTMR12, MTMR14, MTMR2, MTMR3, MTMR4, MTMR6, MTMR7, MTMR8, MTMR9, MTR, MTRR, MVD, MVK, NAALAD2, NAGLU, NAGS, NCAN, NCOA1, NCOA2, NCOA3, NCOA6, NCOR1, NCOR2, NDC1, NDST1, NDST2, NDST3, NDST4, NDUFAB1, NEU1, NEU2, NEU3, NEU4, NFYA, NFYB, NFYC, NHLRC1, NMRAL1, NNMT, NPAS2, NQO1, NR1D1, NR1H2, NR1H3, NR1H4, NRF1, NSDHL, NUDT19, NUDT7, NUP107, NUP133, NUP153, NUP155, NUP160, NUP188, NUP205, NUP210, NUP214, NUP35, NUP37, NUP42, NUP43, NUP50, NUP54, NUP58, NUP62, NUP85, NUP88, NUP93, NUP98, OAT, OAZ1, OAZ2, OAZ3, OCA2, OCRL, ODC1, OGDH, OGN, OLAH, OMD, ORMDL1, ORMDL2, ORMDL3, OSBP, OSBPL10, OSBPL1A, OSBPL2, OSBPL3, OSBPL5, OSBPL6, OSBPL7, OSBPL8, OSBPL9, OTC, OXCT1, OXCT2, PAH, PAOX, PAPSS1, PAPSS2, PC, PCBD1, PCCA, PCCB, PCK1, PCK2, PCTP, PCYT1A, PCYT1B, PCYT2, PDHA1, PDHA2, PDHB, PDHX, PECR, PEMT, PEX11A, PFKFB1, PFKFB2, PFKFB3, PFKFB4, PFKL, PFKM, PFKP, PGAM1, PGAM2, PGD, PGK1, PGK2, PGLS, PGM1, PGM2, PGM2L1, PGP, PGS1, PHGDH, PHKA1, PHKA2, PHKB, PHKG1, PHKG2, PHOSPHO1, PHYH, PHYKPL, PI4K2A, PI4K2B, PI4KA, PI4KB, PIAS4, PIK3C2A, PIK3C2B, PIK3C2G, PIK3C3, PIK3CA, PIK3CB, PIK3CD, PIK3CG, PIK3R1, PIK3R2, PIK3R3, PIK3R4, PIK3R5, PIK3R6, PIKFYVE, PIP4K2A, PIP4K2B, PIP4K2C, PIP4P1, PIP5K1A, PIP5K1B, PIP5K1C, PIPOX, PISD, PITPNB, PITPNM1, PITPNM2, PITPNM3, PKLR, PKM, PLA1A, PLA2G10, PLA2G12A, PLA2G15, PLA2G1B, PLA2G2A, PLA2G2D, PLA2G2E, PLA2G2F, PLA2G3, PLA2G4A, PLA2G4B, PLA2G4C, PLA2G4D, PLA2G4E, PLA2G4F, PLA2G5, PLA2G6, PLA2R1, PLAAT1, PLAAT2, PLAAT3, PLAAT4, PLAAT5, PLB1, PLBD1, PLD1, PLD2, PLD3, PLD4, PLD6, PLEKHA1, PLEKHA2, PLEKHA3, PLEKHA4, PLEKHA5, PLEKHA6, PLEKHA8, PLIN1, PLIN2, PLIN3, PLPP1, PLPP2, PLPP3, PLPP6, PMVK, PNMT, PNPLA2, PNPLA3, PNPLA4, PNPLA5, PNPLA6, PNPLA7, PNPLA8, POFUT3, POFUT4, POM121, POM121C, POMC, PON1, PON2, PON3, PPARA, PPARD, PPARG, PPARGC1A, PPARGC1B, PPM1K, PPM1L, PPP1CA, PPP1CB, PPP1CC, PPP1R3C, PPP2CA, PPP2CB, PPP2R1A, PPP2R1B, PPP2R5D, PPT1, PPT2, PRELP, PRKAA2, PRKAB2, PRKACA, PRKACB, PRKACG, PRKAG2, PRKD1, PRKD2, PRKD3, PRODH, PRODH2, PRPS1, PRPS1L1, PRPS2, PRXL2B, PSAP, PSAT1, PSMA1, PSMA2, PSMA3, PSMA4, PSMA5, PSMA6, PSMA7, PSMA8, PSMB1, PSMB10, PSMB11, PSMB2, PSMB3, PSMB4, PSMB5, PSMB6, PSMB7, PSMB8, PSMB9, PSMC1, PSMC2, PSMC3, PSMC4, PSMC5, PSMC6, PSMD1, PSMD10, PSMD11, PSMD12, PSMD13, PSMD14, PSMD2, PSMD3, PSMD4, PSMD5, PSMD6, PSMD7, PSMD8, PSMD9, PSME1, PSME2, PSME3, PSME4, PSMF1, PSPH, PSTK, PTDSS1, PTDSS2, PTEN, PTGDS, PTGES, PTGES2, PTGES3, PTGIS, PTGR1, PTGR2, PTGS1, PTGS2, PTPMT1, PTPN13, PXMP2, PYCR1, PYCR2, PYCR3, PYGB, PYGL, PYGM, QARS1, QDPR, RAB14, RAB4A, RAB5A, RAE1, RAN, RANBP2, RARS1, RBKS, RGL1, RHCE, RHD, RIDA, RIMKLA, RIMKLB, RORA, RPE, RPEL1, RPIA, RPL10, RPL10A, RPL10L, RPL11, RPL12, RPL13, RPL13A, RPL14, RPL15, RPL17, RPL18, RPL18A, RPL19, RPL21, RPL22, RPL22L1, RPL23, RPL23A, RPL24, RPL26, RPL26L1, RPL27, RPL27A, RPL28, RPL29, RPL3, RPL30, RPL31, RPL32, RPL34, RPL35, RPL35A, RPL36, RPL36A, RPL36AL, RPL37, RPL37A, RPL38, RPL39, RPL39L, RPL3L, RPL4, RPL41, RPL5, RPL6, RPL7, RPL7A, RPL8, RPL9, RPLP0, RPLP1, RPLP2, RPS10, RPS11, RPS12, RPS13, RPS14, RPS15, RPS15A, RPS16, RPS17, RPS18, RPS19, RPS2, RPS20, RPS21, RPS23, RPS24, RPS25, RPS26, RPS27, RPS27A, RPS27L, RPS28, RPS29, RPS3, RPS3A, RPS4X, RPS4Y1, RPS4Y2, RPS5, RPS6, RPS7, RPS8, RPS9, RPSA, RUFY1, RXRA, RXRB, SACM1L, SAMD8, SAR1B, SARDH, SARS1, SAT1, SBF1, SBF2, SC5D, SCAP, SCD, SCD5, SCLY, SCP2, SDC1, SDC2, SDC3, SDC4, SDS, SDSL, SEC13, SEC23A, SEC24A, SEC24B, SEC24C, SEC24D, SECISBP2, SEH1L, SELENOI, SEM1, SEPHS2, SEPSECS, SERINC1, SERINC2, SERINC3, SERINC4, SERINC5, SERPINA6, SGMS1, SGMS2, SGPL1, SGPP1, SGPP2, SGSH, SHMT1, SHPK, SIN3A, SIN3B, SLC10A1, SLC10A2, SLC22A5, SLC25A1, SLC25A10, SLC25A11, SLC25A12, SLC25A13, SLC25A15, SLC25A17, SLC25A2, SLC25A20, SLC25A21, SLC25A44, SLC26A1, SLC26A2, SLC27A1, SLC27A2, SLC27A3, SLC27A5, SLC2A1, SLC35B2, SLC35B3, SLC35D2, SLC36A4, SLC37A1, SLC37A2, SLC37A4, SLC3A2, SLC44A1, SLC44A2, SLC44A3, SLC44A4, SLC44A5, SLC45A2, SLC5A5, SLC6A11, SLC6A12, SLC6A7, SLC6A8, SLC7A5, SLC9A1, SLCO1A2, SLCO1B1, SLCO1B3, SMARCD3, SMOX, SMPD1, SMPD2, SMPD3, SMPD4, SMS, SORD, SP1, SPHK1, SPHK2, SPNS2, SPTLC1, SPTLC2, SPTLC3, SPTSSA, SPTSSB, SQLE, SQOR, SRD5A1, SRD5A2, SRD5A3, SREBF1, SREBF2, SRM, SRR, ST3GAL1, ST3GAL2, ST3GAL3, ST3GAL4, ST3GAL6, ST6GALNAC6, STAB2, STAR, STARD10, STARD3, STARD3NL, STARD4, STARD5, STARD6, STARD7, STS, SULT2A1, SUMF1, SUMF2, SUMO2, SUOX, SYNJ1, SYNJ2, TALDO1, TAT, TBL1X, TBL1XR1, TBXAS1, TDO2, TECR, TECRL, TGS1, TH, THEM4, THEM5, THRAP3, THRSP, TIAM2, TIPE1, TIPE2, TIPE3, TKFC, TKT, TM7SF2, TMEM86B, TMLHE, TNFAIP8, TNFRSF21, TPH1, TPH2, TPI1, TPO, TPR, TPTE, TPTE2, TRIB3, TSHB, TSPO, TSPOAP1, TST, TSTD1, TXN2, TXNRD1, TYR, TYRP1, UBA52, UBB, UBC, UBE2I, UGCG, UGP2, UGT1A9, UGT8, UROC1, UST, VAC14, VAPA, VAPB, VCAN, VDR, XYLB, XYLT1, XYLT2
Column: JSP2-7-e1357-s001.docx-0-Supplementary_Table_1_The_list_of_metabolism-related_genes

Paper: PMC11247397
